Source: Rummagene, which extracts columns of genes from supplementary tables. Genes are given as human symbols even where the study used another organism, and not in the table's order.

Genes (11): CD151 CD163 CD68 FCGR3A GP2 GP5 HP IL10 IL6 MRC1 SIGLEC1
Column: v1.xml-TABLE_2-Gene_name

Paper: PMC13796405
